Paper: PMC7866416
Gene lists read by software from the paper's tables and supplementary files (Rummagene). Names were converted to human gene symbols, whatever the organism studied; row order is not kept.

Column: cancers-13-00524.nxml--Gene
Caption: Data were processed using the comparative CT method, relative to the housekeeping gene NONO (**Table 2**)  qRT-PCR Primer Sequencesc-MycGLUT1GLUT3HK2HIF1αMITFNONOPGC1aTFAM
Genes (7): HK2, MITF, MYC, NONO, SLC2A1, SLC2A3, TFAM
